Paper: PMC3708504
Gene lists read by software from the paper's tables and supplementary files (Rummagene). Names were converted to human gene symbols, whatever the organism studied; row order is not kept.

Column: supp_mst098_relax_tableS3_20130406.xls-Var1_TableS2_1_txt-Gene
Caption: Supplementary Data
Genes (10): PSMB8 PSMB3 PSMB1 PSMD13 PSMD2 PSMB4 PSMF1 PSME4 PSMB7 PSMD6
